Paper: PMC3365391
Gene lists read by software from the paper's tables and supplementary files (Rummagene). Names were converted to human gene symbols, whatever the organism studied; row order is not kept.

Column: 13148_2011_Article_45.nxml--Gene
Caption: 2005, TIG1 (Kwong et al. 2005b), BLU (Qiu et al. 2004; Liu et al. 200**3**)  Methylation of different genes reported in individual studiesADAM23ADAMTS18AIM1APAF1ATMBMP2AC/EBPalphaCALCACHD13CRABP2CRBPICRBPIVCYGBCYP1A1CYP2A13DAB2DBCCR1EpCAMESRFancBGALR1GNAT1GSTM1HIC1HRASLSIKKalphaIRF8LARS2LHX6LRP1BLTFMALT1MINT2MINT27MIPOL1MT1GMTNR1AMX1NDRG2NISCHNmUOGDHLPAK3PCDH10PRTFDC1RASSF4RASSF5RB1RECKRIZ1ROBO1SFRP2SFRP5SOCS3STAT1SYKTGFBR-ITCF21TSC2TSLC1
Genes (51): TCF21, MIPOL1, CYGB, LARS2, RASSF5, NDRG2, SFRP5, GALR1, RBP1, CALCA, ATM, LHX6, RBP7, SYK, MTNR1A, PCDH10, CYP2A13, HIC1, APAF1, SOCS3, BMP2, ADAM23, SFRP2, GSTM1, ROBO1, ESR1, MX1, LRP1B, RASSF4, PRTFDC1, ADAMTS18, RB1, LTF, IRF8, RECK, NISCH, CRABP2, PRDM2, TSC2, PLAAT1, OGDHL, BRINP1, MT1G, CADM1, GNAT1, STAT1, APBA2, PAK3, DAB2, MALT1, CYP1A1
